Source: Rummagene, which extracts columns of genes from supplementary tables. Genes are given as human symbols even where the study used another organism, and not in the table's order.

Genes (8): B3GNT7, SRM, KMT2C, FBXO11, CRYM, ENO1, TCOF1, TFF3
Column: onc201596x2.doc-0-Unnamed_1
Caption: Click here for additional data file

Paper: PMC4603999
